Paper: PMC12186838
Gene lists read by software from the paper's tables and supplementary files (Rummagene). Names were converted to human gene symbols, whatever the organism studied; row order is not kept.

Column: iovs-66-6-67.nxml-Table_2-Genes
Genes (10): BARX1, DACT2, FOXS1, GAPDH, ODAD2, PAX3, PLN, SIM2, TFAP2B, THBS4
